Gene lists read by software from the paper's tables and supplementary files (Rummagene). Names were converted to human gene symbols, whatever the organism studied; row order is not kept.

Genes (61): COX15 COX7A2L CXCL16 DAO DBI DTNBP1 EIF2B4 ERN1 ESR2 F2R FLT3 GNB2 GNG10 HIF1A HTR2A IGF2R INO80 ITPR1 JMY KCNA10 KCNIP3 KCNMB2 KCNQ1 MAP2K3 MCTP2 MGLL MKNK2 MMP2 MRPS7 MS4A2 MTRR MYH9 NAB2 NCF4 NEK11 NLRP1 OLA1 P2RX7 PEX6 PHB1 PRKACB PRNP PROP1 PSPH PTPRZ1 RBFOX2 RGS14 RGS5 SCN4A SCNN1G SLC7A11 SNU13 SSTR1 STUB1 TFAP2B TGFB2 TRIP6 UGT8 USP14 VCP ZFPM2
Column: pone.0123047.s005.xlsx-Table_S4_C5_MF_trt_5_-_trt_0-Unnamed_117
Caption: Romer Molecular Function gene set analysis comparing 5 mg/kg morphine (trt5) to control (trt0).(XLSX)  Click here for additional data file

Genes (60): COX18 COX7B CXCR2 DDO DDX54 DVL2 EIF2B5 ERN2 ETV1 F2RL2 FLT4 GNB3 GNG11 HIRA HTR2B IKBKE ITPR2 JUNB KATNA1 KCNA2 KCNMB3 KCNQ2 KLF7 MAP2K6 MDM2 MINPP1 MMP20 MOV10L1 MSN MX1 MYO3A NCOA6 NEK2 NFS1 NMUR2 NOD2 NOL3 OXSR1 PGK1 PKD2 PMF1 PRKCI PROX1 PXN RELB RGS16 RGS6 SBF1 SCN4B SHROOM2 SLC7A2 SSTR2 TAOK3 TFAP4 TOP2A TYMP UMPS USP15 VPS4B ZNF146
Column: pone.0123047.s005.xlsx-Table_S4_C5_MF_trt_5_-_trt_0-Unnamed_118
Caption: Romer Molecular Function gene set analysis comparing 5 mg/kg morphine (trt5) to control (trt0).(XLSX)  Click here for additional data file

Genes (61): COX4I1 COX8A CXCR4 DECR1 DERL1 E2F7 ELP3 ETNK1 ETV5 F2RL3 FRK GNG10 GNG3 HMGA1 HTR3B ILK ITPR3 KAT2A KATNB1 KCNA3 KCNMB4 KCNQ3 KPNB1 MAP2K7 MDM4 MMP23B MRE11 MSH2 MUC2 MYH10 MYO6 NCOR1 NEK4 NLRC4 NOL4 NOS1AP NOX1 PC PGK2 POU2AF1 PTEN PURA PXK RAB11FIP5 REST RGS2 RGS9 RYR1 SCN5A SLC4A11 SLC7A4 SSTR3 SYNJ1 TESC TFDP1 TPD52 UPP1 USP16 VEGFA WRNIP1 ZNF185
Column: pone.0123047.s005.xlsx-Table_S4_C5_MF_trt_5_-_trt_0-Unnamed_119
Caption: Romer Molecular Function gene set analysis comparing 5 mg/kg morphine (trt5) to control (trt0).(XLSX)  Click here for additional data file

Genes (61): COX4I2 CTNS CXCR6 DEGS1 DIAPH2 EEA1 ELP4 ETV6 EXOSC10 FGFR1 FXN GNG11 GNGT1 HMGB2 HTR4 INSR KAT2B KCNA1 KCNA4 KCNN2 KCNQ5 KIF1B LATS1 MAP3K10 ME1 MMP24 MSH6 MTMR14 MYBPC1 MYH9 MYO9B NCOR2 NEK6 NOL6 NOTCH4 NOX5 NPC2 PDS5B PIF1 PPARGC1A PTP4A2 RABGAP1 RAD51 RAX RFX3 RGS20 RIMS1 RYR2 SCN7A SLC7A5 SSTR4 TFEC THBS1 TIMM50 TPD52L1 TRPC1 UPP2 USP2 XCL1 XRCC5 ZNF22
Column: pone.0123047.s005.xlsx-Table_S4_C5_MF_trt_5_-_trt_0-Unnamed_120
Caption: Romer Molecular Function gene set analysis comparing 5 mg/kg morphine (trt5) to control (trt0).(XLSX)  Click here for additional data file

Genes (60): COX5A CUL5 CYSLTR1 DHCR24 DKK1 EGFR ERRFI1 EVX1 FGFR1 FGFR4 GAK GNG3 GSPT1 HNF1A HTR5A IPPK KAT6A KCNA10 KCNA5 KCNN3 KCNS1 KIF20B LETM1 MAP3K11 MEP1B MMP28 MTMR2 MTRR MYBPC2 MYO3A N4BP2 NFATC4 NIM1K NOP14 NPM1 ORAI1 PACSIN3 PEX1 PIM1 PPARGC1B PTP4A3 RACGAP1 RELA RFC1 RGS3 RING1 RTKN RYR3 SCN9A SLC7A6 SSTR5 TGFB1I1 TIMP1 TPTE TREX1 TRPC3 USP4 XCL2 XRCC6 XYLT1
Column: pone.0123047.s005.xlsx-Table_S4_C5_MF_trt_5_-_trt_0-Unnamed_121
Caption: Romer Molecular Function gene set analysis comparing 5 mg/kg morphine (trt5) to control (trt0).(XLSX)  Click here for additional data file

Genes (57): COX5B CYB5A CYTH3 DHCR7 DLL1 EIF2AK1 EXO1 F10 FGFR4 FLT1 GALK1 GNGT1 GTPBP2 HACD1 HNF1B HTR6 IRAK1 KAT6B KCNA2 KCNA6 KCNN4 KCNS3 LIMD1 MAP3K12 MEX3B MMP3 MRAS MTMR3 MX1 MYBPC3 MYO6 NCF1 NFE2 NLK NOP56 NR6A1 P2RX1 PARD6A PEX6 PINK1 PQBP1 RAE1 RFC2 RFX1 RGS4 RSF1 RUNDC3A SCN11A SCNN1B SLC7A8 TACR1 TIMP2 TRIM24 TRPC4 TRPC4AP USP5 YARS1
Column: pone.0123047.s005.xlsx-Table_S4_C5_MF_trt_5_-_trt_0-Unnamed_122
Caption: Romer Molecular Function gene set analysis comparing 5 mg/kg morphine (trt5) to control (trt0).(XLSX)  Click here for additional data file

Genes (56): COX7A1 DDR1 DHDH DLL4 EIF2AK3 EZH2 FAF1 FLT1 FLT3 FXN GALK2 GSPT1 GTPBP4 HNF4A HTR7 IRAK2 KAT8 KCNA3 KCNB2 KCNQ1 LNPEP MAP3K13 MMP1 MMP8 MS4A2 MSH2 MTMR7 MYBPH MYH10 MYO9B NEK11 NFE2L1 NOVA1 NRBP1 NUAK2 P2RX2 PARP4 PGK1 PRPF6 PTPA PTPN1 RFX3 RGS5 RHAG RPS6KA4 RYBP SCN1B SCNN1D SERGEF SLC7A9 TACR2 TNFAIP8 TRIM32 TRPC5 TSC2 USP6
Column: pone.0123047.s005.xlsx-Table_S4_C5_MF_trt_5_-_trt_0-Unnamed_123
Caption: Romer Molecular Function gene set analysis comparing 5 mg/kg morphine (trt5) to control (trt0).(XLSX)  Click here for additional data file

Genes (55): COX7A2L DDR2 DHRS2 DMP1 ELAVL1 FANCG FARP1 FLT3 FLT4 FXYD1 GCK GTPBP2 HNF4G INO80 IRAK3 KCNA4 KCNC1 KCNIP3 KCNQ2 KISS1R LOX MAP3K2 MMP10 MMP9 MSH6 MYH11 MYH9 N4BP2 NEK6 NFE2L3 NMUR2 NPM1 OXSR1 P2RX3 PAWR PDSS1 PGK2 PRKACB PRRX1 PTPN11 RGS6 RHCG RPS6KA5 RUNX2 SAP18 SCN2A SCNN1G SIPA1 SLC9A1 TACR3 TNFSF14 TRIP11 TRPM1 TYR USP7
Column: pone.0123047.s005.xlsx-Table_S4_C5_MF_trt_5_-_trt_0-Unnamed_124
Caption: Romer Molecular Function gene set analysis comparing 5 mg/kg morphine (trt5) to control (trt0).(XLSX)  Click here for additional data file

Genes (56): COX7B DHRS3 DMBT1 DNAJA1 ERBB2 FARP2 FEN1 FLT4 FPR1 FXYD2 GLYCTK GTPBP4 HNRNPAB ITK KATNA1 KCNA5 KCNC3 KCNQ3 KLF12 LANCL1 LRP1 MAP3K3 MMP12 MX2 MYH6 MYO3A NANP NCF1 NFIL3 NIM1K NOX1 NPEPPS NR0B1 P2RX4 PAK1 PDLIM5 PDSS2 PIF1 PRKCI PSMC3 PTPN12 RGS9 RPH3AL RXRA SAP30 SARS2 SCN2B SHROOM2 SLC9A2 SOS1 TAS1R1 TNK2 TRIP4 TRPM2 TYRP1 USP8
Column: pone.0123047.s005.xlsx-Table_S4_C5_MF_trt_5_-_trt_0-Unnamed_125
Caption: Romer Molecular Function gene set analysis comparing 5 mg/kg morphine (trt5) to control (trt0).(XLSX)  Click here for additional data file

Genes (56): ADGRL1 COX8A DHRS9 DNER DOCK2 ERCC5 FEV FGD1 FPR2 FRK FXYD3 GNE HOXA7 INO80 ITPKA KATNB1 KCNA6 KCNC4 KCNQ5 KLF7 LRPAP1 MAP3K4 MMP13 MYH10 MYH7 MYO6 NDOR1 NFKB2 NLK NME1 NOX5 NUDT21 P2RX5 PAK2 PAPPA PICK1 PIM1 PLOD1 PSMG4 PTPN14 PXK RXRB S100B SAE1 SCN4A SEPHS1 SF1 SLC9A3 STX1B TAS1R2 THY1 TRIAP1 TRPV1 UPK1A USP9X UTF1
Column: pone.0123047.s005.xlsx-Table_S4_C5_MF_trt_5_-_trt_0-Unnamed_126
Caption: Romer Molecular Function gene set analysis comparing 5 mg/kg morphine (trt5) to control (trt0).(XLSX)  Click here for additional data file

Genes (55): ADGRL2 CTNS DIO1 DRD1 DST EXOSC10 FGD2 FIGLA FPR3 FXN GAR1 GSK3B HOXC5 ITPKB KATNA1 KCNB2 KCND3 KCNS1 KIF1B LDB1 LTA4H MAP3K5 MMP14 MYH6 MYL2 MYO9B NEK11 NFKBIB NLRC4 NT5C NUFIP1 ORAI1 P2RX7 PAPPA2 PBK PIK3R1 PINK1 PPP2CA PTPN18 RAD51 RARA SCIN SCN4B SF1 SIAH2 SIK1 SIPA1 SLC9A5 TAS1R3 TIAM1 TRPC1 TRPV5 TWIST1 VAPB VGLL1
Column: pone.0123047.s005.xlsx-Table_S4_C5_MF_trt_5_-_trt_0-Unnamed_127
Caption: Romer Molecular Function gene set analysis comparing 5 mg/kg morphine (trt5) to control (trt0).(XLSX)  Click here for additional data file

Genes (55): ADGRL3 CUL5 DIO2 DRD2 DTX1 EXOSC8 FGD4 FLI1 FSHR GAK GJA1 GTF2H1 HSF1 KALRN KATNB1 KCNC1 KCNE1 KCNS3 KIF20B LDB2 LTBP4 MAP3K6 MMP15 MYH7 MYL3 N4BP2 NEK6 NFYC NLRP1 NT5C2 NUFIP2 P2RX1 PCSK2 PDPK1 PKD2 PLAUR PPOX PPP2R1A PTPN2 RBM14 RFC1 SCN5A SHROOM1 SIK2 SKIL SLC9A6 SMARCA5 SOS1 TAS2R1 TIAM2 TRPC3 TRPV6 VWF XIAP YAF2
Column: pone.0123047.s005.xlsx-Table_S4_C5_MF_trt_5_-_trt_0-Unnamed_128
Caption: Romer Molecular Function gene set analysis comparing 5 mg/kg morphine (trt5) to control (trt0).(XLSX)  Click here for additional data file

Genes (52): CYB5A DLD DRD3 ECM2 FADD FGD5 FOSL1 FZD10 GALK1 GJA8 GUK1 HSF2 KCNC3 KCNE2 KDR KIF1B LMO4 MAN1A1 MAP3K7 MAS1 MMP16 MRAS MS4A2 MYH9 MYL5 NCF1 NIM1K NME1 NMI NT5C3A P2RX2 PCSK6 PHKA1 PLCE1 PPP2R1B PTPA PTPN21 RFC2 RFXAP RYR1 SCN7A SHROOM2 SIK3 SLC9A7 SNF8 SSX1 TAS2R10 THY1 TNK2 TRPC4 XPA YY1
Column: pone.0123047.s005.xlsx-Table_S4_C5_MF_trt_5_-_trt_0-Unnamed_129
Caption: Romer Molecular Function gene set analysis comparing 5 mg/kg morphine (trt5) to control (trt0).(XLSX)  Click here for additional data file

Genes (52): DMGDH DRD4 EDA EIF4ENIF1 FAS FGD6 FOSL2 FZD3 GALK2 GLRA1 HIPK3 HSF4 KCNC4 KCNG2 KHK KIF20B MAFB MAN1B1 MAP3K8 MC2R MMP17 MSH2 MYL6 NDOR1 NLK NMUR2 NNT NPM1 NT5E OASL P2RX3 PCSK7 PHKA2 PPME1 PRKACB PTPA PTPN22 RIPK3 RPS6KA4 RYR2 SCN9A SHROOM3 SLCO1B1 SMARCA5 SOX12 SUFU TAS2R13 TPD52L1 TRIO TRPC5 ZBTB16 ZEB1
Column: pone.0123047.s005.xlsx-Table_S4_C5_MF_trt_5_-_trt_0-Unnamed_130
Caption: Romer Molecular Function gene set analysis comparing 5 mg/kg morphine (trt5) to control (trt0).(XLSX)  Click here for additional data file

Genes (52): DOHH DRD5 EDIL3 FBP1 FGF13 FOXA1 FXN FZD4 GCK GLRA2 HK1 IKZF3 KCND3 KCNH1 KIT MAML1 MAN1C1 MAP3K9 MC3R MMP2 MRAS MSH6 MYL6B MYO1E NEK11 NLRC4 NOX5 NR0B2 NTHL1 NUAK2 P2RX4 PABPC1 PCSK9 PHKG2 PRKCI PRMT8 PTPA PTPN3 RNF14 RPS6KA5 RYR3 SCNN1B SMC4 SMTN SOX15 TAPBP TAS2R14 TBX2 TRIM23 TSC2 ZACN ZFX
Column: pone.0123047.s005.xlsx-Table_S4_C5_MF_trt_5_-_trt_0-Unnamed_131
Caption: Romer Molecular Function gene set analysis comparing 5 mg/kg morphine (trt5) to control (trt0).(XLSX)  Click here for additional data file

Genes (50): DUOX2 EBP EDN1 FGFR3 FOXA3 FOXL2 FXYD1 FZD6 GLRB GLYCTK HK2 IKZF4 KCNE1 KCNH2 LATS1 MAML2 MAP2K7 MAP4K1 MC4R MMP20 MSH2 MX2 MYL9 MYO3A NECTIN1 NEK6 NLRP1 NR1D1 NVL OCRL ORAI1 P2RX5 PABPC3 PDIA3 PIM1 PPP6R3 PTPN4 PXK RREB1 SARS2 SCN11A SCNN1D SNRK SORBS1 SOX18 TAS2R16 TBX3 TSC2 VAV3 ZMIZ2
Column: pone.0123047.s005.xlsx-Table_S4_C5_MF_trt_5_-_trt_0-Unnamed_132
Caption: Romer Molecular Function gene set analysis comparing 5 mg/kg morphine (trt5) to control (trt0).(XLSX)  Click here for additional data file

Genes (49): ECSIT EDA2R EDN3 FNBP1 FOXC1 FRS2 FXYD2 FZD7 GNE HTR3A HUNK IRF8 KCNE2 KCNH3 LATS2 MAML3 MAP3K5 MAP4K2 MC5R MMP8 MSH6 MYH10 MYL11 MYO9B NECTIN2 NIM1K NME1 NR1H3 OGG1 OLA1 P2RX1 P2RX7 PABPC4 PEPD PIM2 PRDX3 PTPN5 RAD51 RSF1 SCN1B SCNN1G SEPHS1 SORBS2 SOX21 SPHK1 TAS2R3 TDP2 UBA2 WAS
Column: pone.0123047.s005.xlsx-Table_S4_C5_MF_trt_5_-_trt_0-Unnamed_133
Caption: Romer Molecular Function gene set analysis comparing 5 mg/kg morphine (trt5) to control (trt0).(XLSX)  Click here for additional data file

Genes (49): EFNA1 EFNA3 EGLN1 FOXC2 FOXP2 FXYD3 FZD8 FZR1 GSK3B HTR3B IGF1R IRF9 KCNG2 KCNH4 LIMK1 MAP3K6 MAP4K3 MAX MCHR1 MMP9 MX2 MYH6 MYOC NCF1 NECTIN3 NLK NMUR2 NR1H4 OTUB2 OXSR1 P2RX3 PABPN1 PDPN PGA4 PINK1 PREX1 PTPN6 RFC1 RUNX1 SCN2A SHROOM2 SIK1 SORBS3 SOX30 SRPK1 TAS2R4 TFCP2L1 VAV3 WASL
Column: pone.0123047.s005.xlsx-Table_S4_C5_MF_trt_5_-_trt_0-Unnamed_134
Caption: Romer Molecular Function gene set analysis comparing 5 mg/kg morphine (trt5) to control (trt0).(XLSX)  Click here for additional data file

Genes (47): CPQ EFNA2 EFNA4 EGLN2 FOXD1 FOXP3 FZD9 GAR1 GBF1 GTF2H1 HVCN1 IGF2R JUN KCNH1 KCNIP2 LIMK2 MAP4K4 MAPK12 MBD1 MNAT1 MTNR1A MYH10 MYH7 MYOM1 NLRC4 NOX4 NR1I2 NUDT1 P2RX4 PAIP1 PC PDE10A PKD2 PLK1 PRKCD PTPN7 PYCARD RFC2 RUNX2 SCN2B SIK2 SLC11A2 SOX8 SPTA1 SRPK2 TAS2R43 TFEC
Column: pone.0123047.s005.xlsx-Table_S4_C5_MF_trt_5_-_trt_0-Unnamed_135
Caption: Romer Molecular Function gene set analysis comparing 5 mg/kg morphine (trt5) to control (trt0).(XLSX)  Click here for additional data file

Genes (47): EFNA5 EFNB3 EHHADH FOXD2 FTL GABBR1 GCKR GJA1 GUK1 IKBKE ITPR1 KCNH2 KCNJ1 KDM5A LMTK2 MAP4K5 MARK1 MDFI MSRB2 MTNR1B MYH6 MYH9 MYOM2 NLRP1 NR1I3 NUAK2 OPA1 P2RX7 PARN PDE1A PDS5B PITRM1 PLK3 PTPN9 PTPRC RAB3GAP2 RPS6KA4 RXRA RYR1 SCN4A SIK3 SLC13A4 SOX9 SPTAN1 STK11 TAS2R5 TGIF1
Column: pone.0123047.s005.xlsx-Table_S4_C5_MF_trt_5_-_trt_0-Unnamed_136
Caption: Romer Molecular Function gene set analysis comparing 5 mg/kg morphine (trt5) to control (trt0).(XLSX)  Click here for additional data file

Genes (46): EFNB1 EGFR ENOX2 FOXD3 FYN GABBR2 GDI2 GLRA1 HIPK3 ILK ITPR2 KCNH3 KCNJ10 KDM5B LTK MAPK1 MARK2 MDFIC MSRB3 MYH7 MYL6 MYOT NMBR NME1 NR2C2 NVL PCBP1 PDE1B PEX1 PKD2 PLG PLK4 PTPRA PTPRR ROPN1B RPS6KA5 RXRB RYR2 SCN4B SLC30A3 SMARCA5 SP2 SPTB STK17A TAS2R7 THRB
Column: pone.0123047.s005.xlsx-Table_S4_C5_MF_trt_5_-_trt_0-Unnamed_137
Caption: Romer Molecular Function gene set analysis comparing 5 mg/kg morphine (trt5) to control (trt0).(XLSX)  Click here for additional data file

Genes (46): ADGRL4 EFNB2 EPX FOXD4 GABRA1 GDNF GHRL GLRA2 HK1 INSR ITPR3 KCNH4 KCNJ12 KLF1 LYN MAPK10 MAST1 MECP2 MT3 MYH9 MYO1E NEB NMUR1 NMUR2 NR2F1 OLA1 PCBP2 PDE1C PEX6 PMPCA PRKACB PTPRB RAB3GAP1 RHAG RRAGA RYR3 SARS2 SCN5A SLC30A4 SMAD2 SMC4 SP4 SPTBN1 STK17B TAS2R8 TONSL
Column: pone.0123047.s005.xlsx-Table_S4_C5_MF_trt_5_-_trt_0-Unnamed_138
Caption: Romer Molecular Function gene set analysis comparing 5 mg/kg morphine (trt5) to control (trt0).(XLSX)  Click here for additional data file

Genes (47): ADGRE1 EFNB3 ETFA FOXE1 GABRB1 GLA GLRB GMFB HK2 IPPK KCNA1 KCNIP2 KCNJ14 KLF10 MAP2K1 MAPK11 MAST2 MED1 MYL2 MYL6 MYO3A NEBL NMUR2 NOX4 NR2F2 OXSR1 PCBP4 PDE2A PGK1 PICK1 PPP2R5C PRKACG PTPRC RAD9A RHCG RRAGC SCN11A SCN7A SEPHS1 SLC30A5 SMARCA2 SNRK SPIB SPTBN2 STK3 TAS2R9 TP63
Column: pone.0123047.s005.xlsx-Table_S4_C5_MF_trt_5_-_trt_0-Unnamed_139
Caption: Romer Molecular Function gene set analysis comparing 5 mg/kg morphine (trt5) to control (trt0).(XLSX)  Click here for additional data file

Genes (47): ADGRE2 EGF ETFB FOXE3 GABRB2 GLTP GMFG GNAS HUNK IRAK1 KCNA10 KCNJ1 KCNJ15 KLF11 MAP2K3 MAPK12 MCTP1 MED12 MYNN MYO1E MYO9B NEFL NPBWR1 NR5A1 NT5C PC PDE3A PGK2 PIF1 POP4 PREP PRKAG1 PTPRD RALBP1 RYR1 S100A1 SCN1B SCN9A SIK1 SLC31A1 SMARCA4 SPHK1 SPTBN4 SREBF1 STK36 TBXA2R TRIB3
Column: pone.0123047.s005.xlsx-Table_S4_C5_MF_trt_5_-_trt_0-Unnamed_140
Caption: Romer Molecular Function gene set analysis comparing 5 mg/kg morphine (trt5) to control (trt0).(XLSX)  Click here for additional data file

Genes (46): ADGRE3 EGFL6 ETFDH FOXF1 GABRB3 GMIP GOLGA5 HBE1 IGF1R IRAK2 KCNA2 KCNJ10 KCNJ3 KLF12 MAP2K6 MAPK13 MCTP2 MED13 MYO3A NCF1 NEFM NPBWR2 NRG1 NUAK2 PDE3B PDS5B PIF1 PPARGC1A PRKAG3 PROC PTPA PTPRE RANBP1 RYR2 S100A11 SCN2A SCNN1B SIK2 SLC31A2 SMARCC1 SREBF2 SRPK1 SSH1 STK38 TRHR TRIM22
Column: pone.0123047.s005.xlsx-Table_S4_C5_MF_trt_5_-_trt_0-Unnamed_141
Caption: Romer Molecular Function gene set analysis comparing 5 mg/kg morphine (trt5) to control (trt0).(XLSX)  Click here for additional data file

Genes (46): ENSA FADS1 FOXF2 GABRD GPS1 GPSM2 HBZ IGF2R IRAK3 KCNA3 KCNJ12 KCNJ4 KLF7 MAP2K7 MAPK14 MDM2 MED14 MYO9B NCS1 NPY NRIP1 NUBP1 NUDT1 NUMA1 PDE4A PEX1 PIM1 PPIE PRKCB PRSS1 PSMC1 PTPRF RANBP2 RYR3 S100A6 SCN2B SCNN1D SIK3 SLC39A2 SMARCC2 SRF SRPK2 SSH2 STK38L TRIM28 TSHR
Column: pone.0123047.s005.xlsx-Table_S4_C5_MF_trt_5_-_trt_0-Unnamed_142
Caption: Romer Molecular Function gene set analysis comparing 5 mg/kg morphine (trt5) to control (trt0).(XLSX)  Click here for additional data file

Genes (46): EPGN EPHA5 FDX1 FOXG1 GABRE GPS2 GSTK1 HSD17B4 IKBKE ITK KCNA4 KCNJ14 KCNJ5 KLF9 MAP3K10 MAPK15 MDM4 MED16 NCF1 NOTCH4 NSD1 NUBP2 NUDT10 ODF2 PDE4B PEX6 PINK1 PPP1R8 PRKCE PRSS2 PSMC4 PTPRG RANBP3 S100B SCN11A SCN4A SCNN1G SLC40A1 SMARCA5 SMARCD1 STK11 STK4 STMN1 SUPT3H TSG101 XCR1
Column: pone.0123047.s005.xlsx-Table_S4_C5_MF_trt_5_-_trt_0-Unnamed_143
Caption: Romer Molecular Function gene set analysis comparing 5 mg/kg morphine (trt5) to control (trt0).(XLSX)  Click here for additional data file

Genes (46): EPHB2 ERAP1 FDXR FOXH1 GABRP GPX1 GYPA HTR3A ILK ITPKA KCNA5 KCNJ15 KCNJ6 LHX6 MAP3K11 MAPK4 ME1 MED17 NUCB2 NUDT1 NUDT11 NVL OPCML OPTC PAWR PDE4C PGK1 PRKCG PRPF3 PRSS3 PSMC5 PTPA PTPRH RANBP9 SAE1 SCN1B SCN4B SHROOM2 SLC4A11 SMARCD2 SMC4 STK17A SUN2 TAF10 TGFBR1 TWIST2
Column: pone.0123047.s005.xlsx-Table_S4_C5_MF_trt_5_-_trt_0-Unnamed_144
Caption: Romer Molecular Function gene set analysis comparing 5 mg/kg morphine (trt5) to control (trt0).(XLSX)  Click here for additional data file

Genes (46): EPHB6 ERBB2 FMO1 FOXI1 GABRQ GTF3C4 GYS2 HTR3B INSR ITPKB KCNA6 KCNJ3 KCNK1 LMO1 MAP3K12 MAPK6 MED21 MEP1B NUDT10 NUDT2 OLA1 OPN4 PCBD1 PCLO PDE4D PGK2 PGM5 PRKACB PRKCH PRPF8 PRSS36 PSMC6 PTPRJ RAPGEF6 SCN2A SCN5A SCUBE1 SLC4A11 SLC8A1 SMARCD3 SNRK STK17B SVIL TAF11 TLK1 UBP1
Column: pone.0123047.s005.xlsx-Table_S4_C5_MF_trt_5_-_trt_0-Unnamed_145
Caption: Romer Molecular Function gene set analysis comparing 5 mg/kg morphine (trt5) to control (trt0).(XLSX)  Click here for additional data file

Genes (45): EPOR ERBIN FMO2 FOXK2 GABRR1 GUCA1A GZMA HVCN1 IPPK KALRN KCNB2 KCNJ4 KCNK10 LMO4 MAP3K13 MAPK7 MED23 MEX3B NUDT11 NUDT3 OPRD1 ORC4 PDCD6 PDE7A PEX14 PIF1 PLEC PRKCI PSEN1 PSMA1 PTPRK RAB11B RASA1 SCN2B SCN7A SDCBP SLC9A7 SMARCE1 SPHK1 STK3 STX1B SYNE1 TAF12 TLK2 YAF2
Column: pone.0123047.s005.xlsx-Table_S4_C5_MF_trt_5_-_trt_0-Unnamed_146
Caption: Romer Molecular Function gene set analysis comparing 5 mg/kg morphine (trt5) to control (trt0).(XLSX)  Click here for additional data file

Genes (46): ERBB3 EREG FOXL1 FRRS1 GABRR2 GUCA1B HACL1 IPO9 IRAK1 KCNC1 KCNJ5 KCNK15 KDR LMX1B MAP3K2 MAPK8 MED24 MMP1 NUDT2 NUDT4 OPRK1 ORC5 PDE7B PDP1 PFDN5 PIM1 PLP1 PRKCZ PTBP1 PTPRM PXK RAB13 RB1 RCE1 SCN4A SCN9A SDCBP2 SNW1 SRPK1 STK36 SYNPO TAF13 TNK1 TRAPPC10 TRPC1 YY1
Column: pone.0123047.s005.xlsx-Table_S4_C5_MF_trt_5_-_trt_0-Unnamed_147
Caption: Romer Molecular Function gene set analysis comparing 5 mg/kg morphine (trt5) to control (trt0).(XLSX)  Click here for additional data file

Genes (46): CAVIN1 ERBB4 F2 FOXL2 FXN GALR1 GUCA1C HCFC1 IRAK2 ITPR1 KCNC3 KCNJ6 KCNK17 KHK LZTR1 MAP3K3 MAPK9 MED26 MMP10 NUDT3 NUDT5 OPRM1 OXSR1 PDIA3 PEF1 PHOX2B PINK1 PLS1 PRKD1 PTPRN RAB1A RAB22A RELA REN SCN4B SCNN1B SH3GLB1 SOX10 SRPK2 STK38 TAF1A TARDBP TOR1A TRPC1 TRPC3 ZBTB16
Column: pone.0123047.s005.xlsx-Table_S4_C5_MF_trt_5_-_trt_0-Unnamed_148
Caption: Romer Molecular Function gene set analysis comparing 5 mg/kg morphine (trt5) to control (trt0).(XLSX)  Click here for additional data file

Genes (46): ESR2 F2R FOXN2 GALR2 GAPDHS GUCA2B HDAC1 IRAK3 ITPR2 KCNC4 KCNK1 KCNK3 KIT LZTS1 MAP3K4 MAPKAPK2 MED27 MMP12 NUDT4 OPA1 OR1D2 PC PEX12 PFKFB1 PIAS1 PPL PPOX PRKD3 PTPRN2 PURB RAB22A RAB26 RILP SCN5A SCNN1D SENP1 SLC9A7 SP1 STK11 STK38L TAF1C TLN1 TP53 TRPC3 TRPC4 ZBTB32
Column: pone.0123047.s005.xlsx-Table_S4_C5_MF_trt_5_-_trt_0-Unnamed_149
Caption: Romer Molecular Function gene set analysis comparing 5 mg/kg morphine (trt5) to control (trt0).(XLSX)  Click here for additional data file

Genes (46): F2R F2RL1 FOXO1 GALR3 GCDH HERC1 HEXB ITK ITPR3 KCND3 KCNK10 KCNK4 LATS1 MAFA MAP3K5 MAPKAPK3 MED30 MMP13 NUDT5 OR1D5 PDS5B PEX1 PGAP1 PHEX PIR PRELP PRKX PTPA PTPRO RAB27A RAD51 RAD51AP1 RPS6KA4 SCN7A SCNN1G SENP2 SMAD3 SP4 STK17A STK4 TAF2 TMOD2 TPX2 TRPC4 TRPC5 ZBTB7A
Column: pone.0123047.s005.xlsx-Table_S4_C5_MF_trt_5_-_trt_0-Unnamed_150
Caption: Romer Molecular Function gene set analysis comparing 5 mg/kg morphine (trt5) to control (trt0).(XLSX)  Click here for additional data file

Genes (44): F2RL1 FADD FOXO3 GCGR GLDC HEXIM1 HNRNPC ITPKA KCNA1 KCNE1 KCNK15 KCNK5 LATS2 MAML3 MAP3K6 MAPKAPK5 MED4 MMP14 OPA1 OR2C1 PEX1 PEX6 PIAS2 PLA1A PLRG1 PRKACB PTPRR RAB27B RAE1 RALA RPL11 RTKN SCN9A SHROOM2 SMAD4 SRCAP STK17B TAF4 TGFBR1 TMOD3 TRIB1 TRPC5 TRPM1 ZEB1
Column: pone.0123047.s005.xlsx-Table_S4_C5_MF_trt_5_-_trt_0-Unnamed_151
Caption: Romer Molecular Function gene set analysis comparing 5 mg/kg morphine (trt5) to control (trt0).(XLSX)  Click here for additional data file

Genes (46): CAPN15 F2RL2 FBLN5 FOXO4 GFRA1 GLRX HEXIM2 HPGD ITPKB KCNA10 KCNE2 KCNK17 KCNK6 LIMK1 MAP3K7 MARK1 MAX MED6 MMP15 OR2H2 PEX1 PEX6 PICK1 PIM1 PLA2G10 PMF1 PRKCI PTPRS RAB28 RALB RALY RIPK1 RPL13 S100A1 SCNN1B SLC4A11 SMC1A STK3 SUB1 TAF6 TLK1 TMOD4 TRNT1 TRPM1 TRPM2 ZFPM2
Column: pone.0123047.s005.xlsx-Table_S4_C5_MF_trt_5_-_trt_0-Unnamed_152
Caption: Romer Molecular Function gene set analysis comparing 5 mg/kg morphine (trt5) to control (trt0).(XLSX)  Click here for additional data file

Genes (45): F2RL3 FCER2 FOXP3 GFRA2 GLRX2 HPRT1 HSP90AA1 KALRN KCNA2 KCNG2 KCNK3 KCNK7 LIMK2 MAP3K8 MARK2 MBD1 MED7 MMP16 OR2S2 PEX6 PGK1 PIF1 PITPNM3 PLA2G15 POU2AF1 PTPRT PXK RAB2A RAN RBFOX2 RIPK2 RPL13A SCNN1D SELENOS SMC2 SPG7 STK36 STX1B TAF1L TAF7 TLK2 TNNC1 TRPM2 TRPM5 ZNF136
Column: pone.0123047.s005.xlsx-Table_S4_C5_MF_trt_5_-_trt_0-Unnamed_153
Caption: Romer Molecular Function gene set analysis comparing 5 mg/kg morphine (trt5) to control (trt0).(XLSX)  Click here for additional data file

Genes (45): FCGRT FGF1 FOXS1 GHR GLUD1 HPS4 HSP90AB1 KCNA3 KCNH1 KCNK4 KCNMB1 KDR LMTK2 MAP3K9 MARK4 MECOM MEIS2 MMP17 OR3A1 PGK2 PICK1 PKD2 PLA2G1B PPA1 PPARGC1A PTPRU RAB22A RAB30 RAP2B RBM3 RIPK3 RPL14 SCNN1G SERPINA5 SMC3 STK38 TAF4 TAF9 THOP1 TNK1 TNNI3 TRPC1 TRPV1 TSSK2 ZNF24
Column: pone.0123047.s005.xlsx-Table_S4_C5_MF_trt_5_-_trt_0-Unnamed_154
Caption: Romer Molecular Function gene set analysis comparing 5 mg/kg morphine (trt5) to control (trt0).(XLSX)  Click here for additional data file

Genes (45): FGF10 FGFR1 FUBP1 GHRHR GLUD2 HSP90AA1 HSPB2 KCNA4 KCNH2 KCNK5 KCNMB2 KHK LTK MAP4K1 MAST1 MMP2 MNT MRTFB OXTR PIF1 PLA2G2A PLEK PPARGC1B PTPA PTPRZ1 RAB26 RAB31 RBM4 RERG RIPK4 RPL15 SERPINE1 SHROOM2 SMC4 STK38L TAF7 TBP TINAG TNNT1 TOR1A TRPC3 TRPV2 TRPV5 TSSK3 ZNF274
Column: pone.0123047.s005.xlsx-Table_S4_C5_MF_trt_5_-_trt_0-Unnamed_155
Caption: Romer Molecular Function gene set analysis comparing 5 mg/kg morphine (trt5) to control (trt0).(XLSX)  Click here for additional data file

Genes (45): FGF11 FGFR4 GABPA GHSR GMPR HSPB8 HSPBP1 KCNA5 KCNH3 KCNK6 KCNMB3 KIT LYN MAP4K2 MERTK MMP20 MMS19 PAX8 PIM1 PLA2G2D POLR2I PPA1 PPP1R13L PSMC1 RAB33A RAD51 RBM45 RFC1 ROCK1 RPL18 SBF1 SGSM3 SLC10A1 SNX6 STK4 TAF8 TBX10 TMPRSS11D TNNT2 TP53 TRPC4 TRPV5 TRPV6 TSSK4 ZNF282
Column: pone.0123047.s005.xlsx-Table_S4_C5_MF_trt_5_-_trt_0-Unnamed_156
Caption: Romer Molecular Function gene set analysis comparing 5 mg/kg morphine (trt5) to control (trt0).(XLSX)  Click here for additional data file

Genes (45): FGF12 FKBP1A GABPB2 GLP2R GPD1 IGBP1 IGF1R KCNA6 KCNH4 KCNK7 KCNMB4 LATS1 MAP2K1 MAP4K3 MET MMP8 MNT MSC PDGFRB PINK1 PLA2G2E POLR2K PQBP1 PSMC4 PTPA RAB35 RALA RBM5 RFC2 ROCK2 RPL18A SIRT2 SLC10A2 SMPD1 SP1 TAF9 TBX19 TGFBR1 TMPRSS6 TPPP TPX2 TRPC5 TRPV6 TSSK6 ZNF350
Column: pone.0123047.s005.xlsx-Table_S4_C5_MF_trt_5_-_trt_0-Unnamed_157
Caption: Romer Molecular Function gene set analysis comparing 5 mg/kg morphine (trt5) to control (trt0).(XLSX)  Click here for additional data file

Genes (44): FGF13 FKBP3 GAS7 GNRHR GPD2 IGFBP3 IGSF1 KCNB2 KCNIP2 KCNMB1 KCNN2 LATS2 MAP2K3 MAP4K4 MINK1 MMP9 MSC MSL3 PDGFRL PLA2G3 POLA1 PPM1M PRPF6 PSMC1 PSMC5 RAB3A RALB RBM6 RHEB RPL19 RPS6KA1 SIT1 SLC11A2 SMPD2 TBPL1 TBX3 TLK1 TOR1A TRIB1 TRIM63 TRPM1 TTN ZACN ZNF396
Column: pone.0123047.s005.xlsx-Table_S4_C5_MF_trt_5_-_trt_0-Unnamed_158
Caption: Romer Molecular Function gene set analysis comparing 5 mg/kg morphine (trt5) to control (trt0).(XLSX)  Click here for additional data file

Genes (44): ELP1 FGF14 FLT1 GATA1 GP1BA GPX2 IKBKB KCNC1 KCNJ1 KCNMB2 KCNN3 LIMK1 MAP2K6 MAP4K5 MKNK1 MNAT1 MSRB2 MTF1 PLA2G4B PPOX PPP3CB PRRX1 PSMC4 PSMC6 PTAFR RAB3B RAN RBMS2 RHOB RPL21 RPS6KA2 SLC12A1 SMG5 SMPD4 STK3 TBX5 TCERG1 TLK2 TPP1 TRNT1 TRPM2 TTN TWF2 ZNF423
Column: pone.0123047.s005.xlsx-Table_S4_C5_MF_trt_5_-_trt_0-Unnamed_159
Caption: Romer Molecular Function gene set analysis comparing 5 mg/kg morphine (trt5) to control (trt0).(XLSX)  Click here for additional data file

Genes (43): FGF16 FLT3 GATA2 GP6 GPX3 IL17F IL2 KCNC3 KCNJ10 KCNMB3 KCNN4 LIMK2 MAP2K7 MAPK1 MKNK2 MOV10L1 MTF1 MXD1 PLA2G4C PRDM4 PSMC3 PSMC5 PTGER1 PTPA RAB11B RAB3D RAP2B RBMY1A1 RHOH RPL22 RPS6KA3 SLC12A2 SMG7 STK4 SYNJ1 TCEA1 TFAP2A TNK1 TPP2 TRPM5 TUBGCP3 VPS4A ZNF593
Column: pone.0123047.s005.xlsx-Table_S4_C5_MF_trt_5_-_trt_0-Unnamed_160
Caption: Romer Molecular Function gene set analysis comparing 5 mg/kg morphine (trt5) to control (trt0).(XLSX)  Click here for additional data file

Genes (43): ADGRF1 FGF17 FLT4 GATA3 GPX4 INHBA IPO5 KCNC4 KCNJ12 KCNMB4 KCNQ1 LMTK2 MAP3K10 MAPK10 MSH2 MST1R MXD1 MXD4 PLA2G5 PRKACB PRNP PSMC5 PSMC6 PTGER2 RAB13 RAB4A RERG RIT1 RPL23A RPS6KA5 SLC12A3 SOCS1 SUPT4H1 TCEAL1 TFAP2B TIMM50 TOR1A TRHDE TRPV1 TSSK2 TUBGCP5 WNK1 ZNF85
Column: pone.0123047.s005.xlsx-Table_S4_C5_MF_trt_5_-_trt_0-Unnamed_161
Caption: Romer Molecular Function gene set analysis comparing 5 mg/kg morphine (trt5) to control (trt0).(XLSX)  Click here for additional data file

Genes (42): FGF18 FOLR1 GBX2 GRHPR INHBB IPO7 KCND3 KCNJ14 KCNN2 KCNQ2 LTK MAP3K11 MAPK11 MSH6 MUSK MXI1 MYBL2 PLA2G6 PRKCI PRSS2 PTGER3 RAB11B RAB1A RAB5A RARA RBPMS RFC1 RIT2 RPL24 RPS6KB2 SLC12A4 SOD1 SUPT5H TCERG1 TFAP4 TP53 TPTE TRPV2 TSSK3 TUBGCP6 UCHL1 WNK2
Column: pone.0123047.s005.xlsx-Table_S4_C5_MF_trt_5_-_trt_0-Unnamed_162
Caption: Romer Molecular Function gene set analysis comparing 5 mg/kg morphine (trt5) to control (trt0).(XLSX)  Click here for additional data file

Genes (42): ADGRG4 FGF3 FPR1 GCM1 GSR IQGAP1 IRAK2 KCNE1 KCNJ15 KCNN3 KCNQ3 LYN MAP3K12 MAPK12 MSRB2 MYBBP1A MYC MYLK PLCB2 PRSS3 PTGER4 PXK RAB13 RAB22A RAB5B RBFOX2 RCAN3 RFC2 RND3 RPL26 RPS6KC1 SLC12A7 SPDYA TAF5 TCF12 TFDP1 TPX2 TRPV5 TSSK4 TWF2 UCHL3 WNK3
Column: pone.0123047.s005.xlsx-Table_S4_C5_MF_trt_5_-_trt_0-Unnamed_163
Caption: Romer Molecular Function gene set analysis comparing 5 mg/kg morphine (trt5) to control (trt0).(XLSX)  Click here for additional data file

Genes (42): ADGRF3 FGF4 FPR2 GCM2 GSTZ1 IQGAP2 IRAK3 KCNE2 KCNJ3 KCNN4 KCNQ5 MAP2K1 MAP3K13 MAPK13 MSRB3 MYCN MYEF2 NEK11 PLCD1 PTGFR RAB1A RAB22A RAB27A RAB5C RABIF RBM14 RHEB RNASEH1 RPL27 RPS6KA4 SGK1 SLC12A9 SPDYC TAP1 TCF15 TFEC TRIB1 TRPV6 TSSK6 UFD1 UXT WNK4
Column: pone.0123047.s005.xlsx-Table_S4_C5_MF_trt_5_-_trt_0-Unnamed_164
Caption: Romer Molecular Function gene set analysis comparing 5 mg/kg morphine (trt5) to control (trt0).(XLSX)  Click here for additional data file

Genes (42): ADGRG5 FGF6 FPR3 GLI1 H6PD IRF9 KALRN KCNG2 KCNJ4 KCNQ1 KCNS1 MAP2K3 MAP3K2 MAP3K20 MAPK14 MT1X MYEF2 MYOCD NEK2 PLCE1 PTH1R RAB22A RAB26 RAB27B RAB6A RASGRP1 RELB RHOB RNASEL RPL27A RPS6KA5 SGK2 SLC13A2 SQSTM1 TAP2 TCF7 TGFB1 TRNT1 TTN USP1 VAPB ZACN
Column: pone.0123047.s005.xlsx-Table_S4_C5_MF_trt_5_-_trt_0-Unnamed_165
Caption: Romer Molecular Function gene set analysis comparing 5 mg/kg morphine (trt5) to control (trt0).(XLSX)  Click here for additional data file

Genes (39): ADGRF4 FGF7 FSHR GLI2 HAAO ITGA2 KCNH1 KCNJ5 KCNQ2 KCNS3 KRIT1 MAP2K6 MAP3K3 MAPK15 MT3 MYF5 MYOD1 NEK4 PLCH1 PTH2R RAB27A RAB28 RAB6C RAD51 RASSF1 RFXAP RHOH RNMT RPL28 RRAGA SGK3 SLC13A4 SUDS3 TARBP2 TCF7L2 TGFB1I1 TWF2 USP11 VCL
Column: pone.0123047.s005.xlsx-Table_S4_C5_MF_trt_5_-_trt_0-Unnamed_166
Caption: Romer Molecular Function gene set analysis comparing 5 mg/kg morphine (trt5) to control (trt0).(XLSX)  Click here for additional data file

Genes (40): ADGRF5 FGF9 FZD10 GLI3 HADH ITGA2B KCNH2 KCNJ6 KCNQ3 LASP1 LCN1 MAP2K7 MAP3K4 MAPK4 MTHFD2 MYF6 NAB2 NEK6 PLD1 RAB27B RAB2A RAB7A RALA RCN1 RIPK3 RIT1 RNPS1 RPL29 RRAGB SCTR SIK1 SLC15A1 SUPT5H TBX1 TEAD3 TP63 TSSK2 USP12 VPS4A WASF2
Column: pone.0123047.s005.xlsx-Table_S4_C5_MF_trt_5_-_trt_0-Unnamed_167
Caption: Romer Molecular Function gene set analysis comparing 5 mg/kg morphine (trt5) to control (trt0).(XLSX)  Click here for additional data file

Genes (40): ADGRA1 FZD2 GSC2 HADHA ITGA4 KCNH3 KCNK1 KCNQ5 LMTK2 MAP3K10 MAP3K5 MAPK6 MS4A2 MYNN NBN NIM1K PLD2 PTBP3 RAB28 RAB29 RAB30 RALB RCN2 RIT2 RNF14 RPL3 RRAGC SIK2 SLC15A2 SSTR1 TCF3 TEAD4 TESMIN TOP2A TRIM24 TSSK3 USP13 VEGFD WIPF1 WNK1
Column: pone.0123047.s005.xlsx-Table_S4_C5_MF_trt_5_-_trt_0-Unnamed_168
Caption: Romer Molecular Function gene set analysis comparing 5 mg/kg morphine (trt5) to control (trt0).(XLSX)  Click here for additional data file

Genes (39): ADGRA2 FIZ1 FZD3 GTF2H4 HADHB ITGB1 KCNH4 KCNK10 KCNS1 LPA MAP3K11 MAP3K6 MAPK7 MYL2 MYOD1 NCOA6 NLK NMUR2 PLD3 RAB2A RAB31 RAB9A RAN RCVRN RND3 RPL13 RPL30 RXRA SARS2 SIK3 SLC17A2 SSTR2 TEF TFAP2A TOP2B TRIM32 TSSK4 USP14 WNK2
Column: pone.0123047.s005.xlsx-Table_S4_C5_MF_trt_5_-_trt_0-Unnamed_169
Caption: Romer Molecular Function gene set analysis comparing 5 mg/kg morphine (trt5) to control (trt0).(XLSX)  Click here for additional data file

Genes (39): ADGRA3 FYB1 FZD4 GTF3C2 HAO1 ITGB3 KCNIP2 KCNK15 KCNS3 MADD MAP3K12 MAP3K7 MAPK8 MYNN MYOG NCOR1 NNT NR4A3 PNKP RAB30 RAB33A RABL2A RAP2B REPS2 RPL14 RPL31 RPS6KA4 RXRB SCG5 SLC17A3 SMG1 SSTR3 TFAP2B TFAP4 TOPORS TRIP11 TSSK6 USP15 WNK3
Column: pone.0123047.s005.xlsx-Table_S4_C5_MF_trt_5_-_trt_0-Unnamed_170
Caption: Romer Molecular Function gene set analysis comparing 5 mg/kg morphine (trt5) to control (trt0).(XLSX)  Click here for additional data file

Genes (37): ADGRG6 FZD5 GABARAP GTF3C6 HAO2 ITGB7 KCNJ1 KCNK17 LASP1 MALT1 MAP3K13 MAP3K8 MAPK9 NCOR2 NOX1 NRP1 PNLIP RAB31 RAB35 RABL2B RERG RGN RPL15 RPL34 RPS6KA5 RYBP SEPHS1 SLC17A4 SNRK SSTR4 TFAP2C THRAP3 TP53 TRIP4 TTN USP16 WNK4
Column: pone.0123047.s005.xlsx-Table_S4_C5_MF_trt_5_-_trt_0-Unnamed_171
Caption: Romer Molecular Function gene set analysis comparing 5 mg/kg morphine (trt5) to control (trt0).(XLSX)  Click here for additional data file

Genes (38): ADGRG7 FZD6 GABARAPL1 HAND1 HGD KCNJ10 KCNK3 KCNRG MAP3K2 MAP3K20 MAP3K5 MAP3K9 MAPKAPK2 MCL1 NANOG NCS1 NFATC4 NOX5 NRP2 PNLIPRP1 RAB33A RAB3A RAC1 RFC1 RLF RPL18 RPL35 RRAGA SAP18 SLC17A5 SRPK1 SSTR5 TGFB2 TIAL1 TPRKB TWF2 UBE2V1 USP2
Column: pone.0123047.s005.xlsx-Table_S4_C5_MF_trt_5_-_trt_0-Unnamed_172
Caption: Romer Molecular Function gene set analysis comparing 5 mg/kg morphine (trt5) to control (trt0).(XLSX)  Click here for additional data file

Paper: PMC4386824 (part 5 of 41)
